Source: Rummagene, which extracts columns of genes from supplementary tables. Genes are given as human symbols even where the study used another organism, and not in the table's order.

Genes (45): ALK, ARID3A, AURKB, AXIN2, CD9, CDON, CFLAR, CHL1, COL2A1, COLEC12, CPT1A, CRCP, DUSP4, FGFR2, GFAP, GGA2, GRIA2, GRIK5, HIP1, IGF2BP1, JUP, KCNN4, LIMS2, LMBRD1, MTHFD2, MYO9B, NEK6, NOS3, NOTCH4, NPAS2, PLA2G6, PRDM1, PYGB, RANBP9, RPL26, RPL3, RSPO3, SERPINE1, SH2D3C, SMAD6, SMARCC1, TCF7, TFAP2B, TLE2, TRPV3
Column: 12915_2025_2127_MOESM5_ESM.xlsx-Table_S3-Genes

Genes (102): ABCC3, ADGRB1, ADGRG1, ALK, ASIC4, B3GALNT1, B3GNT7, BDH1, BHLHE41, C1QL1, C2CD4A, CACNG8, CD9, CFLAR, CHL1, CLIP2, CORO2B, CPNE2, CPT1A, CRCP, CRYBG1, CSMD1, CXCL16, CXXC5, DDR1, DPF3, DUSP4, EN1, ENO2, ENTPD2, EPHB3, ETV4, GABBR2, GFAP, GNA12, GPRC5B, GRIA2, GRIK5, HIP1, IFFO1, KCNH3, KCNN4, LMBRD1, LSAMP, MAN2A2, MCUB, MGLL, MLC1, MXRA7, MYO9B, NDRG4, NEK6, NFIC, NFIX, NOTCH4, NPAS2, OAS3, PGPEP1, PIP4P2, PLA2G6, PLLP, PRDM1, PROB1, PYGB, RANBP9, RETREG1, RGS12, RGS6, RNF157, RNF213, SCRN1, SEPTIN5, SERPINE1, SIPA1L3, SLC10A4, SLC44A1, SMOX, SNTG1, SP9, SPECC1, SPRY1, SPRY4, SUN1, SYNJ2, SYT12, TAP2, TIMP2, TK2, TLE2, TLE5, TMC7, TNK2, TRIM47, TRIM56, TRIM9, TTYH3, USP2, VGLL4, WIPF1, XAF1, ZEB1, ZNF558
Column: 12915_2025_2127_MOESM6_ESM.xlsx-Activated_genes-Gene_symbole

Genes (50): ARHGEF17, ARID3A, AURKB, AXIN2, CCDC33, CDON, CNTNAP2, COL2A1, COLEC12, CRABP1, EEF1A1, EEF1D, FGFR2, GGA2, HAND1, IGF2BP1, JUP, KLHDC8B, KRT19, KRT8, LDB1, LIMS2, LMX1B, MEAK7, MN1, MTHFD2, MTUS2, NEK3, NOS3, NXN, PDLIM7, PLEKHG3, PLEKHG4B, QPRT, RAB11FIP1, RPL26, RPL3, RPS14, RPS9, RSPO3, SH2D3C, SLC6A16, SMAD6, SMARCC1, STRA6, TBC1D2B, TCF7, TFAP2B, TRPV3, ZNF618
Column: 12915_2025_2127_MOESM6_ESM.xlsx-Inactivated_genes-Gene_symbole

Paper: PMC11804007
